Paper: PMC6773428
Source: Rummagene, which extracts columns of genes from supplementary tables. Genes are given as human symbols even where the study used another organism, and not in the table's order.

Column: v1.xml-Table_2-Gene
Genes (11): C8B, FKRP, IDUA, IVD, KARS1, PDX1, PIGN, PRB3, SERPINA1, UROS, VARS2

Column: v1.xml-Table_3-Gene_name
Genes (5): MT-ATP6, MT-CO1, MT-CO3, MT-ND4, MT-ND5
